Paper: PMC10789961
Source: Rummagene, which extracts columns of genes from supplementary tables. Genes are given as human symbols even where the study used another organism, and not in the table's order.

Column: crt-2023-667-Supplementary-Table-S1.pdf-0-Unnamed_0
Genes (12): ALK, ARID1A, ARID5B, ASXL1, ASXL3, ATM, B2M, BCL11B, BCL2, BCL6, BCOR, BCORL1

Column: crt-2023-667-Supplementary-Table-S1.pdf-0-Unnamed_1
Genes (12): BIRC3, BIRC6, BRAF, BTG1, BTG2, BTK, CARD11, CCND1, CCND3, CD28, CD58, CD70

Column: crt-2023-667-Supplementary-Table-S1.pdf-0-Unnamed_2
Genes (12): CD79A, CD79B, CDKN1B, CDKN2A, CDKN2B, CIITA, CREBBP, CXCR4, DDX3X, DIS3, DNMT3A, DTX1

Column: crt-2023-667-Supplementary-Table-S1.pdf-0-Unnamed_3
Genes (12): DUSP22, EBF1, EGFR, EGR1, EP300, ETV6, EZH2, FAS, FBXW7, FOXO1, FYN, TENT5C

Column: crt-2023-667-Supplementary-Table-S1.pdf-0-Unnamed_4
Genes (12): GNA13, H1-4, ID3, IDH2, IKZF3, IRF4, IRF8, ITPKB, JAK1, JAK3, KDM6A, KIT

Column: crt-2023-667-Supplementary-Table-S1.pdf-0-Gene
Genes (12): KLHL14, KLHL6, KMT2A, KMT2C, KMT2D, KRAS, LRP1B, MAP2K1, MEF2B, MGA, MTOR, MYC

Column: crt-2023-667-Supplementary-Table-S1.pdf-0-Unnamed_5
Genes (12): MYD88, NCOR1, NF1, NFKB2, NFKBIA, NOTCH1, NOTCH2, NRAS, NSD2, PAX5, PHF6, PIM1

Column: crt-2023-667-Supplementary-Table-S1.pdf-0-Unnamed_6
Genes (12): PLCG1, PRDM1, PTEN, RB1, REL, RHOA, SETD1B, SETD2, SF3B1, SGK1, SMARCA4, SOCS1

Column: crt-2023-667-Supplementary-Table-S1.pdf-0-Unnamed_7
Genes (12): SPEN, STAT3, STAT5B, STAT6, TBL1XR1, TCF3, TET1, TET2, TET3, TNFAIP3, TNFRSF14, TP53

Column: crt-2023-667-Supplementary-Table-S2.pdf-0-Type
Genes (5): FAS, ID3, JAK3, NFKBIA, TP53

Column: crt-2023-667-Supplementary-Table-S2.pdf-0-tumor_fraction
Genes (9): FAS, ID3, IRF8, JAK3, NFKBIA, SOCS1, TNFAIP3, TNFRSF14, TP53

Column: crt-2023-667-Supplementary-Table-S2.pdf-0-Unnamed_0
Genes (13): B2M, BCL2, BTG1, CIITA, CREBBP, FOXO1, KMT2C, NFKB2, PIM1, SOCS1, TCF3, TNFAIP3, TNFRSF14

Column: crt-2023-667-Supplementary-Table-S2.pdf-1-Unnamed_0
Genes (10): ARID1A, CD79A, CDKN2A, H1-4, IKZF3, IRF8, LRP1B, MYC, NOTCH1, SPEN

Column: crt-2023-667-Supplementary-Table-S2.pdf-1-Unnamed_3
Genes (16): ARID1A, ATM, BRAF, BTK, EZH2, KIT, KMT2A, LRP1B, MTOR, MYC, NCOR1, NOTCH1, REL, SPEN, STAT3, UBR5

Column: crt-2023-667-Supplementary-Table-S2.pdf-2-Unnamed_0
Genes (6): CD79B, ETV6, H1-4, MYD88, PIM1, SF3B1

Column: crt-2023-667-Supplementary-Table-S2.pdf-2-Unnamed_3
Genes (12): BCL11B, BTG2, CD79B, ETV6, H1-4, KMT2D, LRP1B, MYD88, NOTCH2, PIM1, SF3B1, SPEN

Column: crt-2023-667-Supplementary-Table-S2.pdf-2-Unnamed_6
Genes (20): ALK, BCL11B, BIRC3, BTG2, CREBBP, GNA13, JAK3, KLHL14, KLHL6, KMT2D, LRP1B, MTOR, MYC, NCOR1, NF1, NOTCH2, NRAS, RB1, SPEN, STAT6

Column: crt-2023-667-Supplementary-Table-S2.pdf-3-Unnamed_0
Genes (6): BCL2, BTK, CD70, EBF1, IKZF3, IRF8

Column: crt-2023-667-Supplementary-Table-S2.pdf-3-Unnamed_3
Genes (15): BCL2, BTK, CD70, CREBBP, EBF1, FOXO1, IKZF3, IRF8, KIT, KMT2D, MGA, NCOR1, NF1, PAX5, TET2

Column: crt-2023-667-Supplementary-Table-S2.pdf-3-0_5
Genes (16): BCL2, BTG1, CREBBP, EBF1, EP300, FOXO1, IKZF3, IRF8, KIT, KMT2C, KMT2D, MTOR, NF1, PLCG1, SPEN, TET2

Column: crt-2023-667-Supplementary-Table-S2.pdf-4-Unnamed_0
Genes (7): ARID1A, BCL2, CREBBP, EBF1, EZH2, IKZF3, KMT2D

Column: crt-2023-667-Supplementary-Table-S2.pdf-4-Unnamed_3
Genes (10): ARID1A, BCL2, BCOR, BTG2, CREBBP, EZH2, IKZF3, KMT2D, MYD88, STAT3

Column: crt-2023-667-Supplementary-Table-S2.pdf-4-2_2
Genes (10): BCOR, BTG2, BTK, CD70, CD79B, CREBBP, H1-4, KLHL6, KMT2D, PIM1

Column: crt-2023-667-Supplementary-Table-S2.pdf-5-Unnamed_3
Genes (20): B2M, BCL2, BTG1, CARD11, GNA13, H1-4, IDH2, IRF8, ITPKB, KLHL6, KMT2D, NFKBIA, PIM1, RHOA, SOCS1, SPEN, STAT6, TET2, TNFAIP3, TP53

Column: crt-2023-667-Supplementary-Table-S2.pdf-5-39_6
Genes (20): B2M, BCL2, CARD11, CD79A, FOXO1, GNA13, H1-4, IRF8, ITPKB, KLHL6, KMT2C, KMT2D, MEF2B, NFKB2, NOTCH2, RHOA, SOCS1, SPEN, TNFRSF14, TP53

Column: crt-2023-667-Supplementary-Table-S2.pdf-6-95
Genes (13): ASXL1, ASXL3, B2M, CD58, DIS3, DTX1, KMT2C, LRP1B, NOTCH2, PIM1, STAT3, TET2, TNFRSF14

Column: crt-2023-667-Supplementary-Table-S2.pdf-6-KMT2D_1
Genes (8): BCL2, CREBBP, DDX3X, EP300, EZH2, KMT2C, KMT2D, NOTCH2

Column: crt-2023-667-Supplementary-Table-S2.pdf-7-Unnamed_0
Genes (13): ATM, BTG2, CD58, DTX1, EGR1, FOXO1, IRF8, KLHL6, MYD88, SGK1, SOCS1, TET2, TNFRSF14

Column: crt-2023-667-Supplementary-Table-S2.pdf-7-Unnamed_3
Genes (12): B2M, DDX3X, DNMT3A, EGR1, H1-4, IRF8, KLHL6, PTEN, REL, SGK1, SOCS1, TET2

Column: crt-2023-667-Supplementary-Table-S2.pdf-8-Unnamed_0
Genes (5): BTK, IDH2, PLCG1, RHOA, TET2

Column: crt-2023-667-Supplementary-Table-S2.pdf-8-Unnamed_3
Genes (20): BIRC6, CD58, CD79B, DNMT3A, DTX1, EGFR, FOXO1, IRF4, KMT2A, LRP1B, MTOR, MYD88, NCOR1, PIM1, PTEN, SGK1, SPEN, TBL1XR1, TET2, TP53

Column: crt-2023-667-Supplementary-Table-S2.pdf-9-KDM6A
Genes (24): ASXL1, ASXL3, BCL2, BIRC6, CD79B, CREBBP, DDX3X, DNMT3A, IRF8, ITPKB, KIT, KLHL6, KMT2C, KMT2D, KRAS, MYC, MYD88, NFKBIA, PIM1, SGK1, STAT3, STAT6, TBL1XR1, TNFRSF14

Column: crt-2023-667-Supplementary-Table-S2.pdf-10-Unnamed_3
Genes (18): BCL2, BTG1, BTG2, CD79B, DNMT3A, ETV6, FYN, H1-4, IDH2, KLHL6, KMT2A, LRP1B, MEF2B, MYD88, PIM1, RHOA, SETD2, TET2

Column: crt-2023-667-Supplementary-Table-S2.pdf-11-Unnamed_3
Genes (21): ARID1A, BCL2, BTG1, BTK, CD58, CREBBP, EP300, EZH2, H1-4, KLHL6, KMT2D, LRP1B, MYD88, PIM1, SGK1, SPEN, TBL1XR1, TNFAIP3, TNFRSF14, TP53, TRAF3

Column: crt-2023-667-Supplementary-Table-S2.pdf-12-Unnamed_0
Genes (6): B2M, BCL2, CREBBP, H1-4, KDM6A, TP53

Column: crt-2023-667-Supplementary-Table-S5.pdf-0-Unnamed_0
Genes (30): ARID1A, ASXL3, B2M, BCL2, BTG1, BTG2, CD58, CD79B, CREBBP, DNMT3A, DTX1, H1-4, IKZF1, IRF8, KLHL6, KMT2D, LRP1B, MYD88, NFKBIA, NOTCH2, PIM1, RHOA, SGK1, SOCS1, SPEN, STAT3, TET2, TNFAIP3, TNFRSF14, TP53
